Paper: PMC6732271
Source: Rummagene, which extracts columns of genes from supplementary tables. Genes are given as human symbols even where the study used another organism, and not in the table's order.

Column: MGG3-7-e875-s001.docx-0-GENE
Caption: a custom 92‐gene panel designed for the diagnosis of CMT and associated neuropathies (Table **S1**)  Click here for additional data file
Genes (88): RAB7A SPTLC2 SBF1 SCN10A ATP7A UBQLN2 PLEKHG5 SCN11A AIFM1 FIG4 SEPTIN9 DYNC1H1 POLG SH3TC2 WNK1 MPZ DNM2 VAPB NGF SCN9A SOX10 IGHMBP2 DNAJB2 DCTN1 BSCL2 AARS1 TRPV4 PRX KIF1B EGR2 ELP1 REEP1 DCAF8 SLC5A7 GNB4 TFG HSPB3 CCT5 HSPB8 SURF1 MPV17 GAN MTMR2 VCP PRPS1 SLC12A6 DST PDK3 MFN2 MED25 TRIM2 LRSAM1 HINT1 PMP22 YARS1 CTDP1 KIF1A SMAD3 FBXO38 GJB3 SBF2 LMNA TTR BICD2 HK1 IFRD1 FBLN5 DNMT1 DHTKD1 RETREG1 GDAP1 SETX GJB1 NDRG1 HSPB1 LITAF INF2 SPTLC1 HARS1 NEFL KARS1 FGD4 TUBB3 ATL3 KIF5A ARHGEF10 NTRK1 ATL1
